Gene lists read by software from the paper's tables and supplementary files (Rummagene). Names were converted to human gene symbols, whatever the organism studied; row order is not kept.

Genes (2203): MARCKS, PLPP3, ZNF843, PMP22, CAPN2, SIRT2, GPR171, NEK6, COLEC12, SCN9A, MTDH, ENPP4, SERPINI2, NINJ1, SLC44A1, CACNA1B, FDX1, C1orf115, SERTAD2, MELTF, SUPT16H, ATF5, EPB41L4A, LGALS8, HPCAL1, PAPSS1, RPN2, SLC28A3, ADCY7, ZC3H7A, SLC7A7, FNBP1, BCAP31, NR4A3, MVP, NOTCH1, CARMIL2, CYP4B1, LRP1, SPN, SMARCE1, FOXE1, S1PR4, CTSF, CTSD, LRRC4B, UGCG, SUSD1, PSTPIP1, CHD3, NBN, KRAS, TSTD1, TRIP10, SIX1, CD37, FBXL2, SEC62, PRKAR2B, UNC93B1, LILRB5, KMO, COMMD9, SLC5A6, SCUBE2, ARMC9, RASGEF1B, TSPAN15, ECM2, TMEM38B, SLC30A4, ABCB10, SINHCAF, DHRS9, FN1, SAMHD1, SYT11, UMODL1, LAG3, CCDC88B, ST3GAL1, FGF9, LAMP3, CD200, ENG, RAP1A, DPF1, PIK3CG, LINGO3, EPAS1, PPP2R3A, ABHD2, YWHAQ, CD83, TRIM47, CDCA7L, JUND, GADD45A, FAM78B, BZW2, TRO, OLFML2B, PAG1, LRPAP1, KLC2, FKBP15, SLC39A7, CD55, PPP2R1B, TMEM150C, ERN1, RHOF, SPCS3, LACC1, CDX2, RNASE6, MAP4K1, INAFM2, C12orf75, NPL, MYLIP, CEP128, MGAT1, GSDMB, LNPK, FAM117A, TRIL, RAB1A, KIF21A, KMT2A, ATP6V0A1, GCGR, GOLPH3, OGA, TPMT, RXFP1, DCXR, QPCT, CD68, MCF2, NUDT16, CD9, ABCA1, FCGR3A, APLP2, AMFR, MYO1G, NFE2L2, PIM2, SFXN3, TMEM185A, NLN, GPX3, GRAMD4, WNT1, ACAD11, NAGK, BAG2, GNAO1, GCHFR, ANKH, LGALS3BP, NR3C1, SETBP1, PNOC, TNFRSF11B, STAT4, SLC27A3, TMEM39A, FZD7, PYCARD, TMEM45B, CDC14A, MMP14, CSTA, LIN7A, CLEC11A, MYL12B, ZNF827, ZNF366, CERKL, SEC22B, DAAM1, PYY, ACADVL, PITPNB, SLC1A5, RASL11A, KIF3A, DLG1, ARPP19, SSPN, H6PD, WDR49, SLC9B2, COX4I1, MED11, NCR1, IL40, KSR1, SPATC1, ELL2, UBB, IZUMO4, CNOT10, CERS2, FEM1B, CNTNAP1, RNF17, PLOD3, CAMK1D, LRCH3, CCL22, DHCR24, STAT5B, PTGS1, FRK, DYRK2, REELD1, FADS1, MSRB1, SLC37A2, PRR5L, GM2A, RHOB, NXPH3, KLF6, TMEM244, GPCPD1, LILRB1, JAK2, HPX, BICDL1, TNS1, MT2A, ARFGAP3, HABP4, GRAMD1B, GPR155, PABPC1L, ATP6V1B2, AFAP1L2, TLR4, EMB, MAST4, TVP23A, NR1H3, C1QC, HNRNPA0, GPR34, SLC16A9, MMP19, EIF4A2, ZC2HC1B, UBE2A, PLLP, CHST15, TSPAN13, SERPINB10, P2RX4, VWA3A, AFTPH, TM2D3, DUSP23, DTNA, CCDC85C, FYTTD1, NES, SESN3, HEXB, GPR108, SRPK1, SPNS1, INPP5F, XRRA1, CRLF2, NT5C3B, ZMIZ1, EDEM2, TRIM25, ATP6V1A, NOS1, ZEB2, PPM1K, ST8SIA4, CNRIP1, PECAM1, LRRN1, TRPC1, PALM, EXPH5, SPON2, SLC11A1, GSDME, CRY2, S100A4, USP12, YIF1B, ARPC2, JAML, PID1, CCL13, MYOF, POLR2A, CHKB, EPSTI1, GAP43, KLHL28, NSF, VWCE, HK2, ACSL1, SORBS1, DNAJC6, CDKN2A, SHOX2, SIGLEC9, CCND3, MIXL1, NLRC5, LRRC61, SLAMF7, VAT1L, KIT, CST2, ATP1A4, HSH2D, SYNPO, MBP, MARCO, BET1, RAB20, SULT1C4, FUBP1, TMED10, SYK, LIPG, PEBP1, VWC2, ANXA1, NFKBID, SCN7A, HINT1, RHOV, GREM1, USP6, CPVL, DNAJB11, EEF2, STEAP3, CTNNAL1, RHOC, ANXA8, EIF4A1, RHOU, TBC1D9, COTL1, CLEC4E, DAB1, PDXK, C4BPB, CR1, EGR2, SLC5A3, ANKRD44, CTSK, GAS2L3, CBX6, ANKFY1, PINK1, CEACAM1, RXRA, ITGB6, XAF1, NRIP1, TRIM9, ARHGAP40, ORMDL3, CLEC4A, MIA, TMEM138, ITGAM, ABCA13, SMARCA4, ZMYND11, GALM, PAIP2, AP1B1, RANBP10, APOC1, APOBEC3C, SLC31A1, AFF2, ANXA5, CPT1B, ACP3, TYK2, BASP1, ARPC1B, FYN, ZEB1, METRNL, ANXA3, PCDH9, TYMP, GRAP2, KLK7, ANKRD10, TNFAIP1, TUBB2B, TSHZ3, ATG7, MT-ND6, ENHO, BCL7C, RABGAP1, PTCHD1, SAMD3, NEXMIF, FGR, KDM2A, SLFN11, VSIG4, ME1, MMP25, AKR1A1, LYSMD2, NCEH1, SLC8A3, CPAP, C2, EIF5, SYNPO2, IL4I1, IL18R1, PLEKHG1, IFI30, SPARC, TPR, TBC1D4, RAB5B, ACSL4, SARM1, PAPSS2, NCF4, CARM1, SAMD5, KCNMB1, COPZ2, MRC1, PGBD5, SLC4A5, SCARB2, SLC22A23, ARL6IP4, CGNL1, CSGALNACT2, MT-ATP6, CORO1C, RELT, ETV3, RGS1, DUSP1, IER5, IGSF21, ITPR2, GJA5, ARL6IP5, CD302, PRXL2A, RCSD1, PPT1, MT-ND2, WDR82, NFATC2, RHOG, ZNF608, ZFTA, CCDC71L, RNF145, YPEL5, LRRC8D, MYH7, RABGAP1L, OXCT1, CNN3, PLOD1, CYB561A3, KLHL2, H2AZ1, CCNDBP1, ENPP6, IFFO2, CCR7, KIAA0040, MBNL1, PDCD1LG2, IL10RB, SLC11A2, TLR2, PLAUR, PRRG4, CD99, TAB2, FCGBP, FAM111A, GPR132, DNMT1, CD163L1, NDE1, JUP, CHCHD10, P2RY8, NGFR, IL15, PHC1, RUSF1, TMEM169, NSMCE1, PINLYP, TMEM33, BCL2L11, CKLF, MSR1, CA2, DHRS2, PRKACB, TNFRSF11A, ACVR1C, APOBEC3G, LANCL1, GPR157, DNASE2, IFIT3, SPCS1, RTN3, CNPY3, CHST1, XKR4, ANXA4, RHBDD2, ACBD3, RTKN, NKAPL, LONRF2, FMNL1, EPHX1, EIF4ENIF1, PYM1, GBP3, ARAP2, CDK4, FUCA1, MAGED2, MOB1B, COMMD1, NDFIP1, MED13L, AGPAT2, CD38, RASA3, TINAGL1, PITPNM1, MTSS1, CD48, GBP5, NFIB, BTAF1, LRIF1, DPYSL2, C1orf54, PAQR7, NYAP1, CGAS, ADAM10, MT-ND4L, COLEC10, LMO2, PLCB2, PLD3, FKBP5, ST3GAL5, TCIRG1, ST6GALNAC6, CBL, AKAP12, CD209, SLC15A1, ANKRD18A, SERINC1, STT3A, DDX6, ADI1, ZSWIM5, BMAL2, CPNE1, GCSAM, WDR48, SDC4, RPA2, NUCB2, MSRA, ADGRV1, EMILIN2, RNF144B, NKAIN2, DSC2, DUSP4, CYTH1, SPATS2L, FBLN5, MT-CYB, NCOA4, ENSA, U2AF1L4, PPA1, SEC61A1, ZNF22, MAMLD1, PALM2AKAP2, SLC35F3, EEPD1, CPM, TSPAN33, PECR, ARHGDIB, MGAT4A, CXCL5, EVI2B, CSRNP1, MYEF2, HES1, CST7, MS4A6A, GIMAP2, STAB1, IGSF3, SIPA1L1, MAF, TNFAIP3, SERPINB9, AVEN, TAGAP, SLC22A17, RTCB, ALOX5, TMEM192, CRIP1, AFDN, PARVG, SH3BGRL2, SAT1, PIANP, MILR1, IFITM3, NUS1, MFSD1, H2BC21, ITGA1, APOD, SEC11C, TMCC3, EFNB2, UBE2Z, RAB23, GABRA4, MYH11, SLC2A9, AEBP2, TNNT1, SH3BGRL3, ACTG1, OCLN, GABBR1, UBE2J1, ARHGAP9, IL17REL, AIRE, ANTXR1, LMNB1, CYP1B1, KCNN2, IFI44, CD1E, GATM, PLAGL1, MAFB, CLC, FILIP1L, CCNG2, BCL2L1, PBX3, FBXO27, MTHFD2, STING1, ZSCAN2, HSD17B14, CCDC28B, WDR33, MGLL, TUT7, C4BPA, MACROH2A1, TLR1, C19orf33, BRI3, SLC2A1, STRIP2, AXIN2, OLAH, ABTB2, FTL, CD86, ANXA6, IL31RA, TWIST1, MCEMP1, CD63, PMCH, MTMR10, TANK, CORO1B, NTNG2, ABCD2, TM9SF2, TMOD1, SF3A1, PDE7A, SLC26A7, TTK, CLEC7A, TMEM9, CYB5R1, ZNRF1, CERS6, GOLPH3L, HLX, STAT5A, ITGB3, ADA2, ETV6, COLGALT1, BHLHE22, LRP3, TAP1, SNN, MPP1, PELI1, SH3BP5, FUCA2, PTPN1, TLR8, ACSL3, KIAA1191, ACP5, CYBB, TTC39A, S1PR2, NME3, NR0B2, CHIC1, HM13, IVNS1ABP, B4GALNT1, VAPA, TRAF1, FAM20C, RNASET2, LMNB2, AGPAT3, MMP16, SERPINB1, MOB1A, ZFP36L1, GLMP, ZNF697, MCM5, NALCN, ICAM1, SNAP25, SPSB4, IL4R, RAB13, SMIM19, ZCWPW1, L3MBTL3, EIF2A, MPEG1, PRDM8, SPI1, TAPBP, NEUROG3, ADCY1, SORBS3, MPPED2, ANXA2, RFX5, EMC7, NLGN1, EIF5A2, C5orf15, PLGRKT, VAMP5, NR4A1, ADAM19, BLVRB, ZNF326, SLC4A4, KCNH8, STARD3NL, SGK1, POLI, ALPK3, CNR1, KLHDC8B, CCNP, STX7, PRAME, TDRD3, EFS, POGLUT1, TRIM46, TXNDC5, CTLA4, CHRNA6, NEUROG2, ANXA7, ARHGEF2, DOCK4, BATF3, RNF168, OSTF1, SDF2L1, TNFAIP6, FAM13A, FANCL, ZPBP, TM4SF1, ALDH2, SLC38A1, TBC1D10A, CYP7B1, STK40, MYO1F, SLC1A3, TESPA1, JADE3, CLEC4F, PMPCB, SLC27A2, SUZ12, RUFY3, SNTB1, NRP1, CASP4, DMXL2, TIPE3, BEND5, SEL1L, PPP1R18, UTP6, NPC1, POPDC2, PTPRK, PIGT, PSME2, SPRED2, DRAM1, WBP11, RNF150, CHMP4B, ARNT2, PLCD3, CUTA, NRG2, SV2A, CXCL3, BRSK1, CD53, PAN3, LGALS1, FCGR2B, SDK1, CD163, TPM4, OS9, NTN1, PDE4B, C1orf162, IMPA2, TMEM236, HSF4, DOC2B, RABAC1, SOX5, FAM151A, LIMCH1, TIMP2, ID2, REDIC1, BAX, COLGALT2, LTBR, ABCC3, CD44, CYP27A1, NOAZFP, CCM2, SPEF2, CSF2RB, NBL1, JTB, IFT43, PITX1, SLA, TGM5, FOSL2, NOL4L, COMT, ASPH, ELP2, AUH, SNX8, VCAM1, SYMPK, GLRX, SNRNP25, SEC13, TMED2, COQ2, ZBTB32, ALG3, LUZP1, MAP3K14, EDIL3, CCNI, CD164, PCSK2, TALDO1, ATG3, STXBP5, DIPK1A, EDF1, C5AR1, UBE2E2, MST1R, SARAF, LRRC1, NHLH2, SEMA4F, IQGAP2, CCN2, TBC1D13, ENO3, ICAM3, F13A1, NFIL3, LSP1, SLC12A6, CAMK1, ZNF296, LEPR, CPLX1, ATP11C, IRAK3, DBNL, ATM, ISCU, ARL15, STK24, SFRP1, PLXDC2, CLEC12A, ATP6V1C1, UCP2, MCL1, ADGRD1, IL12B, LRP8, CTSS, SPG21, POLR2L, GPC5, IQSEC1, NFATC3, DHX58, GRSF1, LY75, BCL2, ABHD17C, MIDEAS, SNX11, MOCOS, LAYN, FCER1G, ITGB2, PTPRF, S100A9, SPINT2, VNN1, ADD3, SLC2A6, TMOD2, THOC7, P2RX7, ITGA5, IL34, IRF1, RAB2B, APOE, RNF182, FLRT3, TNFSF13, CYP2U1, SNX10, CCL2, MAPRE3, MPND, REL, EPB41L4B, NCALD, MT-ND4, ZAR1L, RPN1, RGS19, SELENOW, MIA3, OTULINL, TRPM2, ARGLU1, TMEM176B, HMGN4, RAC1, MAL2, RFTN1, CD33, NFKB2, TP53INP2, IDH2, OSTN, PNRC1, TLCD5, SLC24A3, GPBP1, FSD1L, IER3, SRXN1, STARD3, EZR, NUB1, RNF115, TMEM86A, TFG, BEND6, CRTAP, GSR, SEMA6B, LILRB2, RAB11FIP1, TNNI1, POLD1, MAP4, GASK1B, SEPHS2, FOXP1, PSIP1, FCGR2A, TMPRSS3, C3, STK38L, SIRPB2, AEN, ST14, RARRES2, EVI2A, SLC16A11, ACO1, TAMALIN, RBBP9, NNAT, ALOX15B, TMEM9B, SH3PXD2B, CMTM3, SLC38A6, SOX4, COCH, TJP1, CH25H, CDK6, NFATC2IP, IL21R, TNFRSF9, TTPAL, ANO6, NID1, SLC35B2, FRAS1, MEX3C, MED14, ACKR4, TMSB10, FCHO2, CKAP4, SLC36A1, GABRB1, PLEKHO1, KIF2A, HSDL2, AMOT, EMP1, PRLR, PAQR5, FYB1, CSF1R, WDR26, MLKL, GALNT18, CTDSP1, ERGIC3, SLC41A2, KIAA0513, RAB8B, SLC43A3, BSDC1, DDX4, RUNX3, NAV1, NCCRP1, SIGLEC1, MKNK1, CD58, TREM2, SLC2A8, THRA, AKNA, YIF1A, ANO9, TRIB1, SLC4A11, EYA4, ZAR1, FCN3, MYL6, TGFB1, TXNRD1, WFDC13, AKIRIN1, MCOLN3, CTSB, ZDHHC18, RAD21, RASA1, TWSG1, CCDC102A, DCAF8, TIGD2, MAP3K1, SDCBP, ADRA1D, SERPINA1, CACNB2, NAB2, SEC14L1, FMN1, HMSD, CDH2, GPR141, GDF15, TFEC, UBA3, DRAM2, AP1S2, COL6A5, P2RY6, ZFYVE16, KIF1B, C3orf18, PCSK6, RAB30, IGF1R, RAB9A, POLDIP3, GGA2, ST8SIA1, EFNA5, IL32, FAM234B, EHHADH, PSME1, TMEM59, PLA1A, RAB3IL1, ADIPOR1, GNA13, TNIP1, LTA4H, TMCO1, BIN2, GSKIP, PITPNA, ITFG1, HIVEP2, LGMN, ELF3, RAD21L1, ATRX, XRCC5, STRBP, CISH, NLRC4, OSBPL9, CHPF2, TEKT2, COXFA4L3, DOCK5, FCGRT, CEP15, LMAN2, HEXA, IKZF4, C19orf38, BEX3, RYBP, SPTLC3, ETS1, PDE9A, ZDHHC13, LFNG, AHNAK, LCA5, FAS, ITPR3, RAB29, NECTIN1, SMAP2, SPTSSB, APOBR, SCAMP2, SRGN, SLC7A8, ISOC1, CNTLN, MAP2K1, FOXO1, APOBEC3H, SCPEP1, NCF2, ICAM5, GRIK4, LY6E, CASP3, RASD2, GSTO1, CCL17, ZBTB38, EBI3, WSB2, FLOT2, WNT4, NAALADL1, HBS1L, GAS7, HYLS1, TCF7L2, TMEM150B, IRF2, BAZ2B, CTNND2, PNP, SLCO5A1, CEBPD, HRH4, CYLD, REPIN1, MMP9, CALCRL, UBE2W, TMEM37, KCTD12, HCK, PGCKA1, ADAM8, NIBAN2, DEPP1, MAB21L1, GNPTG, USP5, STK39, CLIC5, SKI, ACTN4, DUSP15, TBC1D8, CANX, FERMT3, GREB1L, PPP1R16B, HMCN1, FLT3, MYOZ1, CABYR, NR2C1, HOMER3, COL9A2, INSM2, PTAFR, CALU, CLEC2B, CCR1, DOK2, HHEX, GYS1, LIMK1, NEU1, TNFSF12, PDE6G, KCNE3, GZMB, MT-CO3, PILRA, TIMP1, MAL, BCAT1, ANKRD18B, EHF, STK4, AIF1, SLC46A3, FKBP1B, CALR, HVCN1, DMAC1, IDH1, KCNK5, HK3, SLC8A1, IFT57, ACTB, CRYAB, CDYL2, OSBPL3, NUAK1, MTMR14, SGSM1, EDEM1, SLCO2B1, ZFP69B, DCSTAMP, EVL, PLEKHM2, PIGX, LCP1, ARHGEF10L, MYDGF, FES, NPC2, SLAIN1, PLAU, C2CD5, ADAM9, GBP4, GNG11, DOK5, ZNF385C, FERMT2, SPINDOC, TNS3, VASP, RAB12, MARCKSL1, CADPS, PEPD, TOGARAM1, NUPR1, TBCC, FAM20A, TSPAN2, TSPEAR, LPCAT2, KLF12, NCOR2, RBM11, ZFP36L2, LPXN, PLAAT3, UBE2R2, SRPRB, TRAF6, TAP2, CHID1, ECE1, ZCCHC2, PFN1, GNA15, AQP9, TMEM200A, ITM2A, PDGFRA, ADAM12, HPS3, UVRAG, WNK3, B3GNT5, IFNLR1, CASQ1, TBC1D2, TXN2, LTV1, RSPO1, ACOT9, SMPDL3A, GPR153, CYTH4, MT-CO2, TRAF3IP3, ENOX1, FAH, RAC2, ZC3H7B, MBOAT7, CFP, SOCS1, TIAM2, HTR2B, BACC1, TEAD1, TPTE2, PRDM9, HORMAD2, IL15RA, PPIC, ATP8B2, PPP1R1C, NAP1L4, GRK2, KCNAB2, OSTM1, TNFSF4, ANKRD13A, SEMA6A, AGTRAP, PTDSS1, MAN2B1, TRAF5, TMEM278, ABCC4, MAP4K4, BEND4, FRMD4A, VWA7, WDR81, RCBTB2, LAD1, WBP2, LIPJ, CYFIP1, ARID1B, HHLA2, DENND2D, TFPI2, DUSP16, DLGAP4, CRTAM, LTK, FBXL5, CDH22, CITED2, NIPSNAP3A, C1QA, FSTL1, UBD, EIF1, SQOR, CEBPA, CSF2, EGFL6, FCGR1A, CERT1, ACHE, SYNGR2, EFEMP1, KDM5A, SLC2A3, PALLD, PLTP, CLEC5A, OTUD5, CX3CL1, BLNK, NEK3, ARHGAP18, SLC14A1, GIPR, LYSET, CALCOCO2, PFKM, BIN1, RAP2A, IFI16, TSPAN3, MTCL3, ACRV1, GDNF, RAB44, OGFRL1, FAM222B, CLIC2, PIEZO2, WDR54, SMS, TTLL4, HNF1B, G3BP2, FMOD, PTPN6, ID3, SPECC1L, MBD2, TNIP2, LRRK1, IL7R, GRID2, FAM135A, VSTM2L, ASMTL, NLGN4Y, LYST, JUN, CHI3L1, RBP1, ZER1, SCN11A, TREM1, TNFRSF4, NET1, MMD, PNISR, ATXN7, HMGN3, BHLHE40, NMB, KLF10, CCDC68, TMEM273, CPED1, ATP6AP2, MAP1LC3A, SLC25A30, TSLIG3B, GSTP1, CTXND1, NSG1, DCAF6, CACNA2D1, PHKA1, SCARF1, TRABD2A, CALHM2, PTPRG, RNF32, PDLIM7, PRNP, FOS, AKR1B1, SMAD7, ADA, PSAP, PCOLCE2, TGFA, PCDH17, TUBB4B, SMOC1, DCK, EIF4EBP1, CST5, NDFIP2, PLSCR1, LCP2, TSPYL1, MATK, B4GALT1, TGOLN2, TEKT5, PTGIR, LY86, CDIPT, CSTB, L1CAM, S100A13, PRKD1, DDHD2, IL2RG, ANTXR2, CYP19A1, SAMSN1, H2AC11, VAT1, RYK, NABP1, PIEZO1, SELENOF, NLRC3, CCL3, BIRC2, PLA2G7, DUSP5, IL13RA1, AHCYL2, TMEM243, B3GALT1, ATP6AP1, NUAK2, PEA15, SAMD9L, EPHB3, BCL9L, SFT2D1, SLC26A11, MSC, ALDH3B1, STARD7, VDR, CDKN1A, TMEM178B, MCTP1, MAPK8, TMEM176A, RAET1L, PGPEP1, ARAP1, KDM7A, UBXN6, TBC1D14, PIK3AP1, CHRNA7, RBM17, VAV1, ZMIZ2, FOXA3, RRAD, F2R, ADSS1, NDUFB9, FXYD5, LAIR1, CD274, ARHGAP10, PPM1E, MXRA5, FBXL8, ATP1A1, EOLA1, LPIN2, KCNK6, PTGES2, SELENOP, IDO2, KIF16B, IL2RA, ANKRD33B, PPHLN1, TMEM131L, CHPT1, IL17RA, BEX4, IFI6, CYYR1, SLC35B1, ROR1, CD40, CAPN6, ALDH1A1, KLHDC7B, BZW1, PIM3, SIAH1, CTDSPL, SPP1, ACE, PATL2, PHKB, DAPP1, ITGA4, CMTM6, SFRP4, YWHAZ, JUNB, KDELR2, OR5K4, RTL9, UBC, RASSF6, ARHGAP45, IER2, SLC35F6, TBCEL, WASL, PTP4A3, BIRC3, INSM1, NMU, RAB21, ITGA7, RASGRF1, MAPKBP1, MACIR, CYTIP, LMNA, ECM1, FABP5, ASAH1, CHRNE, MKNK2, RASSF4, GLDN, INPPL1, SALL3, HBEGF, USP46, APOBEC3D, FRMD4B, SKAP2, TAGLN2, XPOT, FAM171A1, CD276, UBR4, EVC, BCL11A, BCL3, PDCL3, ZYX, CELF2, ERICH1, DCAF12, ZCCHC18, SLC38A9, SRSF12, CRYL1, C1QTNF1, SDC3, CD300A, SLC9A1, SLAMF8, RGL1, MT-ND3, MYOT, PRKACA, JAK3, LAT2, QKI, RELB, NAGA, RASGRF2, TC2N, APP, VKORC1, SLC29A1, BSCL2, GLIPR1, CDC20B, ARID4B, SLC12A3, VEGFB, IL23R, ACTR1B, FAM131C, GAA, CLIC3, TNFSF9, MS4A7, PRDM1, DGKH, MCOLN1, IFT38, VTN, CUX1, USF2, KDM2B, CD36, REEP5, FOLR2, MACROD2, TMEM147, DDX5, CFD, PLXND1, RAB7B, SLC25A47, FIG4, RHOH, GRN, CCNI2, KRT8, KRTCAP2, MTMR6, SUSD6, TMEM106A, LY96, ATP6V0C, PMAIP1, OR2I1, PTBP3, PDIA6, CDC42EP3, GRIN1, B2M, EPDR1, METRN, VPS8, PAM, MREG, ENO1, APOBEC3F, RNF149, ITGAX, ERVMER34-1, SUCO, TBC1D17, MZB1, TM9SF3, RAB3B, DAPK1, CDA, CEBPB, ALCAM, GLA, VANGL1, TOX2, DOCK10, MYH15, PPP1R14A, GNG10, TGIF1, C3orf70, ITPK1, IRF2BP2, TRADD, TMSB4X, CLIP4, NRROS, LILRA6, WIPI1, AZIN2, CD82, HAVCR2, DOK3, XBP1, RAP2B, ATP6V0D2, GDI1, CCDC141, TRIR, H3C10, GNG8, MCOLN2, RGCC, RFXAP, UBASH3B, PPM1L, SLC38A2, SNCA, TRAFD1, EED, CEP83, CD109, AKAP19, CDC42SE2, PLEKHG7, CFLAR, PPP1R9B, STAT3, EML5, GJA1, VEGFC, KIAA0930, RIN2, G0S2, AP2S1, DNAJC3, WIPF1, RC3H2, ARPIN, HACD4, FAM3B, IGSF6, KCNMA1, LMBR1L, INSL3, CNPPD1, AP1S3, COMMD2, NOTCH3, LAPTM4A, PDPN, USP53, A2M, PGRMC2, ABR, SYNGR3, ATP8A1, ST3GAL6, MLEC, CHST7, DMRTA1, IQSEC3, ONECUT2, MUC1, P2RY10, SELPLG, GPR158, C19orf12, TSPO, ZNF618, ZNF219, PARD6G, FREM2, HOMER2, CHD7, BHLHE41, CST3, LTBP3, TMEM65, DGKA, SWAP70, SULF2, SASH3, GNS, NFKB1, THNSL2, CLDN7, MFSD2A, KCNN1, MT-ND5, SIRAL2, SEMA7A, SLC29A3, MCFD2, NOXO1, TUBB2A, MICAL2, SAMD14, PLPP2, CYBA, SLC38A7, FBN1, CAPG, DDIT3, ACP2, TIA1, HAPLN3, CCL19, CSRP2, TRAM1, CEP68, CADM3, PLCH2, TMCC2, NR2F2, MAPK11, NUDT10, TDRD7, CTSC, CD70, FGFR1, MYB, ATP6V1F, PLEK, NANS, ISG20, SUCNR1, FBP1, SLC16A1, INSL4, NAALAD2, JAK1, FMNL2, CLN3, NAA25, LRRC25, MTMR4, DAB2, N4BP2L1, LPL, CLSTN1, AHR, ITGAL, TBXAS1, TTYH3, TRMT112, EMILIN3, WDR59, UPB1, ACBD7, CAMP, ACKR3, CD14, CLN6, ROBO1, GDE1, CXCR4, CAV1, MINK1, IFNGR1, KCNN4, FPR3, DOCK3, AIM2, ALDH1A3, GRK3, PFN2, HCST, SUN2, CXCL8, DCAKD, STXBP6, SLC44A5, TRIB3, CIC, CEP120, TP63, WDFY3, PGD, IDS, TCEAL9, MAP3K13, L3MBTL4, MB21D2, TOMM34, VOPP1, HPD, MYO9A, RFK, CD81, RASSF2, ASH1L, ATP13A3, SCARB1, LIPA, SCRN1, GPNMB, CASS4, CASZ1, UBA5, CTSL, TM6SF1, CALD1, PIK3R5, SEC61B, ADAM15, PRDX1, SCD, KIFC3, SIAH2, NTRK2, AOC1, ESYT2, AGBL3, SCP2, RNF19B, ACSL5, SPECC1, CIRBP, CIMAP1B, DUSP6, TNFAIP2, SNX30, CSNK1G3, RANGAP1, SLC12A7, CREB3L1, CBLN3, MBTPS1, CCR5, NRP2, C3AR1, GRM7, TNNT2, LGALS3, CXCL16, BEX5, BTG1, RAB3IP, TMC8, MBOAT2, UBXN11, LAP3, ATP6V0B, C4orf46, MLLT6, TRAF2, IFNGR2, TLR6, PIPOX, ADORA2A, DSG2, HYAL4, ANK3, PPP1R15B, GFI1, C2orf81, PTPRE, FSCN1, HDAC9, QTMAN, DYNC1I1, WDR86, SOCS2, ALDH9A1, GPX4, RUBCN, ARHGAP26, SHD, IDO1, PROB1, PLD1, LAPTM5, LAMB2, ITGB5, PTTG1IP, PDRG1, COBLL1, PRSS12, DCUN1D3, NDST1, SAMD4A, NT5DC1, ARPC3, DENND4A, NEURL3, TNPO2, ZBTB10, RTN4, MS4A4A, CEP350, SH3KBP1, RNF13, PLA2G6, TNFRSF1A, CD80, GALNT6, CSF2RA, RAB32, CDC42SE1, GRINA, SYN1, GPHN, CYB5A, TMBIM1, LRCH2, TGFBI, GPD1, IKZF1, YBX1, SLC3A2, ATG9A, SH2D6, IER5L, PPM1B, EXOC1L, SLAMF1, GLS, ZNF385A, PCK2, PAFAH1B2, COX17, NFKBIA, MAOA, EXTL2, ABLIM1, GADD45B, ZG16B, VAV2, LPAR6, NOP10, IL16, IGFLR1, RNF130, KLF5, TNNT3, LST1, HSPA5, BSPRY, PLEKHO2, CXCL11, NCK2, LYZ, MFSD2B, LAMP1, MMP2, NT5DC3, CDKN2B, CMKLR1, CPNE4, CEACAM20, C1QB, TPP1, IRF4, LONRF1, OTOA, GMFG, PCGF5
Column: Table_4.xlsx-Clust_6_3D_MDMi-Unnamed_0

Genes (360): EGR1, WDFY4, MLX, PTPRJ, ESYT1, ID2, SQOR, KYNU, RFT1, H2BC21, OSCAR, DPYD, TET2, AKR1A1, MYD88, GIT2, DUSP1, STT3A, SERPINA1, CCL4, ALOX5AP, TYMP, CTSC, BCL2L11, TRIM38, DALRD3, LILRB2, ITGAM, TEFM, CD40, AGO3, H2BC26, CFD, UNC13D, CCND1, ADCY7, CCL3, F13A1, NCF2, C1QB, LAP3, HMOX1, PLA2G7, PTPN7, NFKBIZ, FCGR2B, PTPRC, SLC7A7, NR4A2, GIMAP2, THBD, SKAP2, TM6SF1, TXNDC17, TRIM25, ANXA4, CH25H, HCLS1, NRROS, RGS16, PMFBP1, PRAM1, ARHGDIB, TEP1, MSR1, PIM1, TCIRG1, CD93, BTG2, RHOG, S100A11, CD58, MS4A4A, ZNF562, IKBKE, LY86, BMP2K, BCL2A1, CTSS, NAGA, PLK3, TMCO6, IL4I1, GLYCTK, PSTPIP2, EML4, GPR65, IGF1, C3, TRPV2, PLSCR1, LAPTM5, ELL, IFI44L, MTHFD2, MAN2B1, AKR1B1, GNB4, RUNX1, CSF2RA, C1QA, SLC16A3, HNMT, RAB20, MYO1G, APOC1, IFNGR1, DOCK4, METTL27, IRF7, MAFB, CCL4L2, IL18, TMC6, CDC42SE1, ITGAL, ENG, VMP1, GDAP2, SH3BGRL3, SLC9A9, SIGLEC7, ABCA1, ELOVL1, MAP3K8, PLBD1, TLR1, SPN, CYRIB, ACSL1, GPSM3, FCGR1A, FGR, ZC3H12A, APOC2, MNDA, CTSH, STEAP3, OLFML2B, PCK2, IL10, ABI3, CALHM2, H2AC8, LPAR6, FPR1, PRKCD, KLF6, H3C10, DISP1, HSPA6, SNX2, COLGALT1, IL2RG, CCRL2, SAT1, FOLR2, PGGT1B, TREM1, EIF4EBP1, APBB1IP, NFKBIA, LIPA, HAUS4, PRDM1, TMX1, SLAMF8, GPR132, FCER1G, HCK, FERMT3, FAM177B, LCP2, SPPL2A, ALOX5, SLC11A1, CSF1R, ZFP36L1, TNFSF13, HSPA1A, HSPA1B, RREB1, ABHD3, SERPINB1, NINJ1, C5AR1, TMBIM4, ARAP1, EVI2B, TGFBR1, MYCBP, CLIC1, MMP14, CD84, B4GALT1, CXCL12, ADM, LSP1, ADPRH, RAC2, LCP1, SERPINB9, PARP4, VSIG4, H3-3B, MLKL, GLA, CLEC5A, CCNH, LILRB4, TTLL4, CD300A, OLFML3, ITGA5, P2RX7, GMFG, PGM2, DRAM2, ARHGAP30, TRIM5, GMIP, CMTM3, OSM, NFKBID, VSIR, ITGB2, ANKRD22, RBM47, LPXN, IER3, FCGBP, TAGAP, RPN2, ADRB2, SIGLEC9, DDX60L, CD69, BHLHE41, SHMT1, FUOM, CTTNBP2, CLEC2D, IRAK4, POLD1, LHFPL2, HERPUD1, SAMD9L, HLX, FOS, MYC, H4C5, CACNA2D4, KLHL6, GAL3ST4, MGST2, RNF213, MDM4, FOSB, DDX5, HK2, ERN1, PSMB8, PPP1R15A, ORMDL1, GYPC, FRMD4B, CTSB, IL17RA, ZFP36, PLCB2, PLAUR, GUSB, MX2, SLC40A1, NCKAP1L, CD74, BTAF1, CXCR4, FAM111A, TGFBI, SPP1, IL10RB, KCNN4, ARPC1B, MAPKAPK3, RAB39A, LPCAT2, TNFRSF10B, PLAU, TFEC, RGS1, PARVG, SLC17A9, MYOF, IRF1, IRAK3, SOAT1, FBP1, CEPT1, PPT1, CLEC4A, RACK1, SPINT1, LILRB1, SUSD6, OLR1, GPR34, BNC2, CPVL, RGS2, MGAT4A, COQ2, SFT2D2, ARID5A, MUS81, TAP1, PTGER4, DPAGT1, ADPGK, IL1B, SSR1, CD55, A2M, CXCL8, IRF8, TMSB4X, IL13RA1, ARHGAP9, FCGR3B, DDIT4, LGALS9, H2AC25, SPTLC2, PARP14, RCBTB2, LST1, STARD5, FCGR3A, CD86, OXA1L, TNF, GPR183, TMEM106A, CYBB, ARHGAP24, SRGN, TNFRSF1B, PTPN6, DENND3, AEN, STXBP2, H2AC11, HNRNPF, HCST, CASS4, NMI, ITGAX, CKLF, CAPG, PARP9
Column: Table_7.xlsx-Sheet1-Unnamed_1

Genes (285): CD302, UBA52, ZDHHC12, DNASE2, IGF1, ARAP1, SOAT1, PSMG2, NRP2, TMEM150A, ADORA3, FCER1G, CD55, CNPY3, RNF213, CPVL, ABCA1, CTSC, MS4A6A, SH3BGRL3, ITGAM, RGS18, TMEM176A, CPM, TMBIM4, PARP9, HACD4, IER3, GNG5, HNRNPF, RNASET2, TNFAIP2, CYTH4, IFI30, MLX, FUCA1, SSR3, HHEX, CIITA, TMEM179B, ELOVL1, GAA, SRGN, CCL4, CD53, TREM2, SIGLEC7, TMSB4X, SNX2, VSIR, PPP1R15A, C1QA, CYBA, SCAMP2, VMP1, LIPA, C1QB, TCIRG1, SAMD9L, MPEG1, COLGALT1, TUBA1C, NABP1, FGD2, VAMP8, GLIPR1, ITPR2, ARHGAP4, FCGR1A, APOBEC3C, TIPE2, MYO1F, CCR1, DOCK4, P4HA1, PLA2G7, SERPINB1, C1QC, ARHGDIB, SSR1, STXBP2, IL10RA, NINJ1, NPC2, ALOX5AP, SLCO2B1, EVI2B, AIF1, CFD, ATG7, PGM2, B2M, CMTM6, CD4, UNC13D, CFLAR, RCN3, NOP10, DOCK2, CRTAP, CMTM3, FAABTP, VSIG4, DENND3, HMOX1, TFEC, SLC29A1, ADAP2, CD74, CYBB, TTC7A, CD163, PLCB2, S100A4, MGST2, C3AR1, FOLR2, C5AR1, ARHGAP9, DDIT4, TEP1, GYPC, NMI, ANXA4, MAN2B1, ARHGAP27, CTSD, ARHGEF1, GPN3, RUNX1, TRPM2, STT3A, LYZ, CLEC2B, OST4, TXNDC17, STK10, TYROBP, PILRA, SNX20, FMN1, PSMB8, SSR4, FXYD5, BST2, MYO15B, CAPG, IRF7, SPCS1, ADCY7, CD180, PIK3R5, RAC2, BACH1, SELPLG, CCRL2, S100A11, ATG16L2, DDOST, FTL, DNAJC3, WDFY4, EIF4A1, CD86, TYMP, SLC29A3, ARPC1B, MDM4, CD300A, B4GALT1, IRAK1, TPP1, CLEC7A, TMEM176B, ITGAX, TREM1, LILRB2, GLA, ARPC3, IGSF6, ASAH1, MRC1, FCGR2B, PARVG, HSPA6, PLBD1, SLC40A1, EGR1, GMIP, CIMAP1B, ORMDL2, EIF4EBP1, DUSP1, LAPTM5, CYP2S1, ADA2, TRIM34, RPN2, TIGAR, RNASE6, CTSS, CSF1R, RASSF4, TMEM109, MIF4GD, GRN, RGS10, AKR1B1, CCL3, MYO9B, TNFRSF14, CDC42SE1, FOSB, PSME1, GPR34, PPT1, FPR3, FOS, IGFLR1, FES, IL4I1, HCST, ST6GAL1, MS4A4A, TMEM35B, ALOX5, DPYD, OLFML3, CYFIP1, CTSB, S100A9, ID2, RGS2, SYNGR2, MKNK1, RACK1, ANKRD10, PSMB9, LACTB2, RHOG, SLC7A7, CLIC1, PTAFR, HSPA1B, FPR1, SLC50A1, M6PR, CCR5, CD37, MNDA, MFSD1, TLR7, GPR183, PYCARD, LTC4S, DHRS7, NR4A2, STAB1, FCGR2A, LY96, IL10RB, H2BC21, LPAR6, PLSCR1, CSTA, HERPUD1, CTSH, LY86, CLN5, ADAMTSL4, GIMAP4, CAPZA1, ARHGAP45, GMFG, RAB20, HSPA1A, PARP14, HPSE, TSPO, TMEM106A, CXCL16, CD68, SNX29, H1-4, LCP1
Column: Table_7.xlsx-Sheet1-Unnamed_5

Genes (432): PRAM1, IGF1, THBD, SLC50A1, SAMSN1, DAB2, PLAGL1, SIGLEC5, CD33, NFATC2, RCBTB2, PRDM1, APOC1, DOCK4, DOCK2, RGS16, OLFML3, MGST2, TLR1, DNASE2, ZFHX3, TMC8, COQ2, ABCC3, TNFAIP8, MS4A6A, C1QA, ZFP36L2, NFAM1, CD68, FGR, RACK1, IFNGR1, RUBCNL, WAS, PLXDC2, ANKRD22, PPP1R15A, PGM2, GYPC, RAB39A, STT3A, SCIN, TLR2, TRAF3IP3, CLEC4A, SLC29A1, LST1, CD74, FGL2, EMB, PLB1, FCAR, MTSS1, PIK3R6, LY96, CRLF3, VENTX, LOXL3, DOK3, SAMD9L, CORO1A, CYB5R4, GPR84, OSM, TTLL4, MAP4K1, SCIMP, GPAT3, SLCO2B1, NRP2, GIMAP5, DEF6, TNF, SLA, DHRS3, FXYD5, TYMP, CD84, CTSS, GPR132, CCR5, PCED1B, ANG, SCPEP1, PLAC8, LACTB2, SELPLG, BCL2A1, CD37, ZC3H12A, STAG3, HERPUD1, TNFSF13, ZFP36, FUCA1, FMN1, TNFSF10, GIMAP1, ADAMTSL4, CD4, IRF7, SERPINB1, TET2, LILRB2, ERAP1, FUOM, CCL3, VAV1, CPED1, ENTPD1, NAGA, FCGBP, ADGRE2, OAS1, SLC1A5, CAPG, PROCR, PGM5, FCGR2A, RAD51B, FTL, ADAP2, PLAU, SIPA1, LAT2, ABRAXAS1, LILRA2, APMAP, CCL4, POLD4, IL16, PLA2G7, SH3BP2, RYR1, LCP1, FHOD1, MGAT4A, PLA2G4A, RASSF4, PSTPIP2, SLC9A9, B4GALT1, P2RY6, IL2RG, RIN2, TMEM150A, IFI16, SERPINB9, OLFML2B, ZFP36L1, DDOST, FCGR2B, CXCL12, GALNT6, C3AR1, CISH, SRGN, LTC4S, HAMP, CMTM3, RGS18, MYO15B, SSR4, MSR1, DISC1, ACSL1, WDFY2, CIITA, EHD4, GNG5, FGD4, CH25H, STAB1, CD163, TREM2, SSR3, SPP1, TNFAIP2, F13A1, GMIP, CTSD, RUNX1, IRF8, CLEC2D, IL1RAP, IL13RA1, FGD2, CD55, SLC17A9, S100A4, ST8SIA4, P2RX4, LPAR6, SORL1, GAL3ST4, ALOX5AP, ADAT2, FBP1, MS4A4A, RASAL3, TMEM176B, CASS4, HACD4, ST6GAL1, RNF144B, PMFBP1, PIK3CG, LILRB4, H2BC21, TMCO6, ADAM28, RNFT1, CARD11, ACSM5, SYTL3, GAPT, BTN3A2, MNDA, PTGS1, FOLR2, CKLF, RAB20, NCKAP1L, IL1B, EGR1, LCP2, LPXN, SLC46A1, DSE, NCF4, CMKLR1, AKNA, GLA, DENND3, PRKCD, ATP8B4, CYFIP1, TNFRSF14, CLEC5A, TMEM220, TLR6, CD58, FCGRT, KLHL6, GPR183, P2RX1, ICAM1, KCNE3, FCER1A, CFD, EIF4EBP1, SLC16A3, IER3, BHLHE41, GIMAP8, ARHGAP4, AOAH, ITGAL, PIM1, ARHGEF1, MAP3K8, CYB561A3, HAUS8, METTL27, FOSB, CD180, GLIPR1, ADRB2, CTSB, DPAGT1, NT5C, NLRP3, EVI2B, DPEP2, HSPA1A, CX3CR1, CCRL2, CDK6, ARHGAP24, JAK3, SLC40A1, PTPN7, MRC1, HCK, GPATCH2L, PTPRJ, ANKRD44, RNASE4, SLC29A3, OST4, TIFA, ITPR2, CSF2RA, ADORA3, MTHFD2, PSTPIP1, IL4I1, DPYD, SMAGP, MPEG1, GNB4, SPPL2A, ID2, KCNN4, FES, TMEM37, TNFRSF1A, PLCB2, MMP14, HSPA6, LGALS9, TSPAN14, RHOG, CPM, NFKBIA, CSF1R, DAGLB, CXCL16, DDIT4, HELZ, PILRA, LSP1, NOP10, TMEM255B, TEP1, FRMD4B, CYP2S1, AIF1, BST2, C1QC, SMCO4, ACP3, ITGAM, STING1, OLR1, TREML1, ASAH1, ALOX15B, CTSC, PAG1, S100A9, TNFRSF12A, CCL4L2, CYRIB, SNX20, PCK2, PTGIR, LYZ, APOC2, CTTNBP2, CYB561D2, B3GNT5, GIMAP6, H2AC11, HCLS1, ARHGDIB, MAFB, SPTLC2, CFLAR, TMEM106A, ARHGAP30, TNFAIP3, TUBA1C, IFI30, MFNG, ELL, LPAR5, PAGR1, TGFBI, TRIM14, EBI3, BATF, MKNK1, CYTH4, SYNGR2, TLR7, PALD1, IGFLR1, VNN2, LIPA, ITGA5, EIF3G, FPR3, SFXN2, CD93, RNF213, PARP8, SP140, RCN3, MFSD1, SPTLC3, RNASE6, CCND1, ARHGAP27, FCER1G, ARHGAP9, ARSB, GIT2, C3, CNTRL, H2AC6, UBA52, GPR34, TGFBR1, CD14, DENND2D, MMP2, FCGR1A, P2RX7, ABCC4, BATF3, INPP5D, IL17RA, TIPE2, BLNK, CACNA2D4, ABHD3, ST6GALNAC3, CD40, H2AC25, CSF2RB, ADCY7, ADA2, SIGLEC10, DHRS9, SIRPB1, P4HA1, SOAT1, TREM1, OSCAR, S100A11
Column: Table_7.xlsx-Sheet1-MDMi_3D_Olah2018_OverlapGenes

Genes (447): CTSS, LAT2, PCED1B, PPT1, IL10RB, CMKLR1, IL17RA, PTAFR, VAMP8, IGFLR1, FLVCR2, TMSB4X, ELOVL1, MNDA, ARAP1, NRROS, SASH3, ITGAM, EML4, SLC29A1, TMEM119, STK10, DOK3, IL1RAP, TET2, FBP1, CPM, TRIM25, C5AR1, PIK3R6, TREM1, TRAF3IP3, MSR1, PROCR, SCIN, PDPN, PSTPIP2, BATF, CCR5, ICAM1, GMFG, H2BC21, TIPE2, CD37, SLC7A7, PGM2, H2BC9, STT3A, RASGRP4, LRMDA, ST8SIA4, CD74, SPPL2A, IKBKE, NOP10, CSF2RB, TSPO, IL10RA, ORMDL2, TNFSF8, GPR65, SLC25A19, EVI2B, NAT1, TRIM34, DPEP2, CKLF, IL10, APOC1, SELPLG, LPAR5, RBM47, CTSB, SLAMF8, CD53, SH3D19, CD300C, PLB1, SNX20, PPP1R15A, GIMAP6, RIN2, TNFRSF12A, FOXN3, BHLHE41, SOAT1, IL1B, IRF8, CDK6, PARP4, BCL2A1, ENG, DSE, FGR, SH2B3, S100A4, PSTPIP1, CD4, AKNA, CLIC1, ALOX5AP, LRRC25, APBB1IP, DOCK11, LAPTM5, EPSTI1, BMP2K, STAT5A, ARHGAP30, WAS, DENND2D, SIRPB2, TREM2, ERN1, HPS1, GIMAP1, CPVL, CLEC7A, HSPBAP1, HPSE, ZDHHC12, FUOM, ALOX15B, B3GNT5, TRIM21, EIF4EBP1, CLECL1, P2RX7, CTSC, TNFAIP2, ARHGAP9, CMTM7, CD93, ATG16L2, TXNDC17, CD33, RCN3, MAPKAPK3, LCP1, PTPRC, PSMB8, CYB561A3, FES, ELK4, CH25H, HCK, ITGAX, MS4A6A, KYNU, ZFP36, SLA, TMEM176B, SP140, GPR132, ABCC3, CD302, SORL1, UCP2, SH3KBP1, PLD1, TYMP, HK2, CASS4, NRP2, B4GALT1, FHOD1, CYTH4, FCGR3A, ETNK1, DHRS9, DPH6, LAP3, ARPC1B, CMTM6, NLRP3, CYSLTR1, IGF1, PTBP3, CASP4, BTK, LY96, BATF3, IFI30, NRM, GPR84, MAP3K8, SLC11A1, CD163, TTLL4, AKR1B1, CCL4, LHFPL2, C1QB, RHOG, FCGR1A, SIGLEC9, NCF2, TMEM37, OSM, TMC8, A2M, PMFBP1, HCST, LY86, NPC2, CORO1A, THBD, EHD4, SLC16A3, STEAP3, LILRB4, SPATA6, MYCBP, ASAH1, FCGR2A, P2RY12, MMP2, CCR1, FGD4, ADGRE2, TYROBP, SLCO2B1, ASGR2, TNFRSF1A, PPM1N, PTPN6, SLC37A2, RNASE2, SPP1, LTC4S, VNN2, RASSF4, RAC2, PLSCR1, FOLR2, CYTL1, FCER1G, DHRS3, PARP9, TIGAR, CYP2S1, VAV1, OLR1, S100A8, DDIT4, RGS1, PLA2G4A, H4C11, LAIR1, CHCHD7, CSF2RA, IL18, ARHGDIB, C1QC, CYBB, GMIP, SIGLEC11, IFI44L, FGL2, CSF1R, CXCR4, HPGDS, CCRL2, P2RY6, MKNK1, SERPINA1, COQ2, THOC6, TMEM255B, OXA1L, PYCARD, CFD, RUBCNL, KLF6, CD14, MANBA, SIGLEC5, ABCA1, SERPINB9, LPCAT2, SH3BGRL3, SIGLEC14, VSIG4, GAL3ST4, CMTM3, CYBA, MYD88, PTGS1, SLC29A3, SRGN, NAGA, MFSD1, IFNGR1, PIK3AP1, HACD4, MRC1, MOB1A, P2RX4, PLAUR, TMEM176A, ARPC3, ADAMTSL4, CCND1, RHOH, CD69, CCL4L2, TLR7, IRF7, TNF, IL2RG, RAB39A, SPINT1, CLEC4A, CARD11, CTSD, OAS2, RNASE6, TUBA1C, CCL3, ADAP2, MS4A4A, GPAT3, RGS18, SLC1A5, PLAU, FPR3, TRIM14, BLNK, ITGAL, SLC40A1, ACAP2, PALD1, NUMB, RGS19, PTGER4, NINJ1, CIDEB, AIF1, HERPUD1, SAT1, PARP8, TNFSF13, LGALS9, S100A9, PILRA, RIPK3, CTSH, ALOX5, AOAH, ARHGAP6, ZC3H12A, ACSM5, SIGLEC7, KCNMB1, MYBPH, MAFB, TGFBR1, DNAJC3, SFXN2, CACNA2D4, NFKBIZ, LILRB1, POU2F2, TNFRSF14, HCLS1, FPR1, GRN, CPED1, GYPC, CD40, SLC37A4, ANKRD10, STAG3, IL15, LPXN, ADAM28, HHEX, TLR1, NFKBIA, TNFRSF1B, CYRIB, TCIRG1, VSIR, ATP8B4, MYC, DEF6, P2RY13, CLEC5A, IL4I1, KCNN4, HMOX1, THEMIS2, LST1, C3AR1, LILRB2, FCAR, CISH, FCGBP, SIGLEC10, ARHGAP4, BACH1, CDC42SE1, TGFBI, CFLAR, ARHGAP24, TNFSF10, LIPA, CALHM2, GPSM3, LCP2, CARD9, GIMAP4, F13A1, SYTL3, FXYD5, INPP5D, OLFML2B, SNX2, GIMAP8, SFT2D2, ANKRD22, NABP1, IL13RA1, TLR2, LYN, IRF1, P4HA1, DDOST, TNFAIP8, HNMT, CD300A, CAPZA1, RASAL3, BST2, GPR34, PTPN7, FCGR3B, ITPR2, NCF4, SRGAP1, SLC15A3, MTHFD2, CRTAP, C1QA, NCKAP1L, MPEG1, KLHL6
Column: Table_7.xlsx-Sheet1-Unnamed_10

Paper: PMC12932485 (part 4 of 5)
